Paper: PMC10637965
Source: Rummagene, which extracts columns of genes from supplementary tables. Genes are given as human symbols even where the study used another organism, and not in the table's order.

Column: main.nxml--Claudins
Caption: carcinoma, and large cell carcinoma. CLDNs exert vital funtions both in SCLC and NSCLC (**Table 5**)  Roles of claudins in lung cancerCLDN1CLDN2CLDN3CLDN6CLDN7CLDN9CLDN12CLDN18.1
Genes (7): CLDN1, CLDN12, CLDN2, CLDN3, CLDN6, CLDN7, CLDN9
